Paper: PMC13702404
Gene lists read by software from the paper's tables and supplementary files (Rummagene). Names were converted to human gene symbols, whatever the organism studied; row order is not kept.

Column: v1.xml-Table_3-Detected_Protein
Genes (6): CLDN18, CLDN2, CLDN3, CLDN4, CLDN5, TJP1
